Paper: PMC10154044
Source: Rummagene, which extracts columns of genes from supplementary tables. Genes are given as human symbols even where the study used another organism, and not in the table's order.

Column: v1.xml-Table_3-Polymorphism
Genes (9): APOE, MTHFR, ATIC, C1QTNF7, VKORC1, ADRB2, KIF6, FCGR3A, RPE

Column: v1.xml-Table_4-Polymorphism
Genes (9): TNF, ADRB2, CCDC12, UGT1A1, APOE, CYP2B6, GIMAP6, DPYD, LRIG3
